Gene lists read by software from the paper's tables and supplementary files (Rummagene). Names were converted to human gene symbols, whatever the organism studied; row order is not kept.

Genes (949): ATP9A, INCENP, COG6, TOR1AIP2, EID1, UBN2, TRIM37, BCL10, SAE1, CHMP7, CEP250, IFNAR1, MRPL24, RIPK2, EIF1, PNISR, CNPY4, OTULIN, FIP1L1, FANCL, HEY1, PWP1, AKIRIN2, AMACR, PHACTR4, RRM2B, TEX2, CHD3, UBQLN1, ZNF12, CBLN4, CSTF1, PDE3A, ZNF800, CBX5, GEMIN2, AP1M1, WWOX, KLHL27, ADCK5, WDFY2, ETFDH, GNPTAB, RPL37A, NFXL1, EED, CNTROB, ZNF180, TTBK2, CHD6, PHC3, PPP2R1A, SOS1, MACROD2, SRSF1, PRDM4, MKS1, ZBED11, LRFN3, ZNF25, PDE4DIP, USP10, MEPCE, ZWINT, CARTPT, UROS, CRPPA, RNFT1, C15orf40, KHDRBS1, KDM3A, NCOA3, INTS2, SEPSECS, SAFB, CAVIN4, TDP2, UNC45B, ZBTB43, C10orf88, CSNK1A1, CCDC167, MRPS18B, C19orf81, PREB, IQCC, CIPC, GSTZ1, KRR1, DNAAF9, PLA2G1B, CKS2, SENP2, TMEM91, MRPL34, WDR43, RPLP1, ANGPTL6, BLOC1S4, GABPB1, COP1, DFFB, ATP6V1F, ZFYVE27, RPP38, ELP6, OPA1, RAD23A, ABCA1, TBX2, BASP1, CCT3, PFDN1, TPCN2, RTEL1, ASNSD1, TMEM65, BORCS6, SEC24C, UFSP1, STX2, CSK, ACP1, SPC24, ACAD9, PRELID3B, TRPM7, HINT1, SPICE1, ITFG2, TRMT61B, EDEM2, KCNC3, SEC61G, LUC7L2, SLC30A5, OARD1, NARF, CEACAM21, YIPF5, RPS6KB1, FADD, ZDHHC11, DHRS7B, SARS1, POLR2I, CBX1, RANBP3, POMT1, SPG11, TSEN2, SLC35E3, TRIM28, TBK1, ACSBG2, CDH4, RAB9B, ZIC3, LCOR, DEDD2, B3GNT4, TTLL9, GAD1, SREBF1, MTRFR, DLGAP4, ZNF329, TEDC1, RSU1, SMARCC1, SPAG8, TMX4, CCNI, DHX9, BRK1, TMBIM6, CEP112, SLC2A11, UBE2V1, PELI1, MRPS18A, CIAO3, HINFP, FXR2, ARPC2, GTF3A, TMEM43, C1orf74, IRF3, C22orf23, AP3B1, MSH2, ZNF33B, ZFYVE16, POU5F1B, MRPL17, SENP8, TRAPPC3, ATP8B4, MEF2A, SPDL1, UXS1, PAIP2, ATP5PO, RAB8A, DCAF8, TAF7, RAD18, SMIM11, TSPYL5, PPP1R11, ELOF1, UTP20, PLK4, NDUFA8, FIS1, OAZ2, NDUFB4, ZNF182, TXNL1, BCAS3, DUS3L, HSD17B10, SLC67A2, TM9SF2, NUFIP1, LRATD2, MARS2, PPEF2, NDEL1, ITGA1, IPO11, PRDX5, TMEM170A, PTMA, TXNDC11, MINK1, EID2B, COQ3, SRL, HNRNPD, RAB35, PCCB, CREM, NBPF3, CCDC12, POLG2, AKAP8, UTP23, TRIM33, MAP3K14, TCAIM, PARD6B, TMEM72, EXOSC2, TSSC4, DOK5, MYNN, GLDC, KAT7, CHCT1, PCNX3, CCDC93, RSL1D1, SLC25A33, GRIN1, TRIO, CENPO, AGFG2, ATP5MJ, KANK1, NR1D1, ATP5F1C, KPNA2, SHMT2, PRM1, THAP5, RNF149, SELENOI, UPF2, LIG1, RALGAPA2, C2CD3, ATP6V1G1, PSMA4, HNRNPUL2, MAGED2, AP1G2, RAD21, TOMM7, ACD, ZNF526, ZFAND3, CCNL1, RPRD2, UPF1, MLST8, PPP5C, RNF139, AIP, EIF3E, MRTFB, TFG, FAM184A, MRPS33, UQCR10, AKT2, GDPD1, SART1, TBC1D17, THAP8, ZG16, TFAP2A, PLEC, NAT9, MRS2, ABCF3, ATG5, PTPRG, RAPGEF6, RABGGTB, NTNG1, AFG2B, PPP1CB, MAD2L1, ZNF287, PER1, CHMP3, PLOD3, WWP1, RIOK2, ZNF148, ZMAT2, TMEM141, PPM1E, TIGD6, ZNF771, ZSCAN30, CISD1, KIFAP3, C8orf48, RABIF, SPECC1L, VGF, SNRNP70, RPS29, OGA, PPP1R12B, POLR2H, RCBTB2, DYNLT2B, TMEM109, DYRK1B, BRD2, MRNIP, PI4K2A, POLA2, RRP1, MTCH2, TMEM63A, U2AF2, ZNF638, POP4, SLC27A2, RPL8, SLC39A7, ACTN4, DPF2, CBLL1, PPTC7, COPB2, RPL36, POLR3B, RGL1, NAGK, LIAT1, NKRF, BCAS4, ZC3H14, COX6A1, FITM2, ZHX3, ATG7, ALDH16A1, MEST, ATXN2L, CCNE2, PNRC1, ZNF217, ZNF652, TIA1, POLR1A, SPRTN, DNAAF3, ZCWPW1, KIF3A, CDC42SE1, RAD51AP1, PARP6, GRB2, RAB23, CCT5, RCC1, PIP4P1, WDR19, WAS, FGF12, KNL1, DNAH5, FCHO2, APOLD1, LYPLA1, INTS5, NUDCD2, THNSL1, HELQ, HDLBP, MAP2K7, CENPI, RPN1, DDX42, AFTPH, HEXIM1, HASPIN, ATP5MC2, OSER1, CFAP410, FAM219B, CCDC125, STAT1, NDUFA12, ASXL2, VCF1, NUP214, ZNF248, DLD, TPR, ZNF331, ARRDC3, NHSL3, SEC23IP, VAV3, CFAP36, TIMM9, POLH, CYSRT1, SLC12A7, SLX4, NDUFAF5, C6orf136, EIF4E, BRD10, CNOT1, SPEN, OLFML3, DSN1, LDHA, MOK, STXBP1, CDK2AP2, PUDP, RSL24D1, STARD10, TBC1D32, RABGAP1, MBTD1, PTPN4, TOMM20, PIGH, INTS3, KDM8, ANP32E, IFT122, ZNF14, METTL22, COX6C, SPTLC1, PDCD6IP, PEG10, CCDC150, APPBP2, DAD1, POU2F1, NR2C1, DHX34, TMED4, CBY3, GFOD2, RSRP1, STX4, POLD1, STMN3, SPOP, MYCBP, EIF2S1, PAM16, DCTN1, TRIM55, LRP3, ENTPD6, PRMT6, NUBP1, CA4, SLC35A4, MED4, NACA2, IFT70A, MRI1, DNAJC28, PRR29, RAB18, MRC2, TARS1, PHF14, EIF5A, DNAJC5, PHF12, BCAR1, CPNE1, MORN3, SRP54, DDRGK1, DDX56, SIKE1, ZNF875, CCT8, PCIF1, ERCC6, SSB, GAA, SH3BGR, RTL8A, RAD54B, ACTR1A, WDR13, NDUFA3, TASOR2, GZF1, ZNF483, COL23A1, CDKAL1, MBIP, CEP120, ZC3H15, B3GALNT2, SIRT6, CKLF, CCDC127, LRRC27, ZNF33A, TXNDC9, DTL, LAMTOR4, CMC1, TTLL5, WDR4, ZNF576, NDUFAF4, TRMT11, INO80C, ATF6B, THAP12, GTPBP8, SMARCA4, PDRG1, PDCL3, ZNF84, CHMP2B, BLOC1S2, CFDP1, MARCHF9, ARMC5, TTC32, ABCF1, APC, TAX1BP3, NCAPD3, FLVCR2, SFI1, FARSB, SLC35A5, SMIM7, YWHAZ, NSUN2, LSM4, RBM23, FBXO5, CARNMT1, IFT172, CSDE1, DNAJC25, CREB3L1, FAM220A, CFAP418, TBC1D5, POFUT4, GPAA1, CSE1L, PEX16, SALL4, PRPSAP1, UBE2M, CGREF1, TUBD1, CDNF, CCDC61, NUP62, UBE4A, MAPKAP1, EIF2AK1, DDX41, DNAJA3, CEP20, CHORDC1, VCPIP1, NOB1, TMEM106A, ARSK, ADI1, MCRS1, ABCG1, RSBN1, SDR39U1, MCM6, ZNF391, SPRYD7, SULF2, SLC25A10, CDC27, OCIAD1, HNRNPH3, XRCC5, FAM20C, PLS1, CDKL3, CACYBP, ZDHHC12, CADPS, TFAP2C, FAM178B, BTF3, MRPL32, LINS1, TAF1B, EEF1G, ALG8, SLC39A10, ANKRD26, RPL7L1, TOR1AIP1, ASB8, YIPF2, TDP1, MEGF8, ECM1, COMMD8, COQ2, PIP5K1A, TFB2M, FEZF2, P4HB, NAPB, GPATCH11, COX18, SYT6, DIDO1, SYS1, PPP6R1, EIF4E2, TRAPPC9, ANAPC7, SACK1A, RAB1B, EEF1AKMT1, TMF1, PPCS, ZNF251, EMSY, GOPC, MED13, VAC14, XRCC2, RABGGTA, ESCO1, TTC7B, ZDHHC16, ARMC2, YIF1A, TMEM143, RSF1, PNN, CHTOP, EIF2D, RBM19, PUM2, TUBA1B, RPL14, DLG2, SBNO1, SUMF2, MAP1LC3B, ANGEL2, DYNLRB2, ZNF449, YEATS4, KIF6, DMRT2, UBE2T, ZNF510, MRPL54, GPSM3, SHOX2, DNA2, WIPI2, SPRY4, LRRC46, SETDB1, PSPC1, UIMC1, CDC7, NAT10, HNRNPH1, AKTIP, TRIM39, WDR45, NUDT7, GPI, INTS13, SCML1, VGLL4, PHB1, EIF2S2, MSL2, CCDC87, NAA16, THAP11, FOXK1, MTHFD1, C5orf24, SNTN, CFAP52, EXOSC5, GTF3C1, FAM120B, AIFM1, SELENOP, SLU7, TMOD3, RAD51C, CHMP2A, USP32, GOLGA1, ROPN1L, ERGIC3, FXYD3, TOP1, TAOK2, MRPS25, MYBBP1A, MRPL36, TERF2IP, MIS18A, NFATC2, ZNF726, ADGRB2, ATP6V1H, GNGT2, CAPZA2, PPP1R15B, CATSPERD, MARVELD3, SMG9, NAA11, LSM8, DCP2, TAT, RPS5, BRSK1, SAYSD1, MAVS, RMND1, APOL3, RBM14-RBM4, OTUD6B, VPS26C, CYRIB, TMEM106B, TSLIG3A, PPP6C, GLIPR1L2, SRPRB, PPM1D, RFX1, ATP6V1C1, ARPC1A, TRMO, PPP2CA, NANS, NPM1, DYNC2I1, UNK, EEF2, SNW1, PLCB4, MSANTD3, RPL10, OS9, HBS1L, SLC39A6, VAPB, ERCC2, TRPV4, PALB2, TMEM121, RIPOR3, AXDND1, HIRIP3, B9D1, KRTCAP2, MED11, CNOT4, FBXO46, FNBP4, DAAM1, CDT1, NAA25, PDIA5, BANP, RIDA, ZNF747, SPG7, HILPDA, PARK7, GIT2, TASP1, SNRPB2, EEF1A1, ING1, GMCL1, RBAK, THOC7, RTN3, IFT80, NT5C3A, RALGAPB, HSDL2, ZNF540, STARD13, VARS2, TPRA1, RBM12B, CDC5L, GNB1L, WDR5B, RNF130, TMEM209, SCAF11, ZNF444, SCAMP3, BRIP1, DLX4, SPPL2B, HEMK2, NANP, NOL7, AIRIM, VRK3, XRCC6, C14orf119, CHST5, NELFCD, PID1, MRPS12, UQCC1, CTU1, PTPN22, EID2, ZBTB41, LIPT2, NPRL3, COX17, GPR39, CASP2, KCTD13, UBE2QL1, PABIR1, CDV3, SLC60A2, ATP4A, CYCS, SETD4, PPP1R12A, MLH3, ZMYM4, PKIB, SAMTOR, UQCRB, PCGF1, SF3B1, MMADHC, DAGLB, ZBTB21, TPX2, CAPNS1, ALKBH5, EIF5B, TMED9, SRSF10, SKA3, CCNG2, NFX1, GTPBP10, SNAP23, ABHD10, KCNIP2, U2AF1L4, WDR44, PAPOLA, ZNF281, ENDOG, GATD3, CKS1B, ZSCAN32, ARMC6, PRPF39, GET1, MYPOP, SAMHD1, NAPG, NDUFS6, TRIM23, ZBTB17, MYCBP2, SMIM14, MARCHF10, TMX1, CYB5R4, ZC3H8, PTGES3L-AARSD1, PIGF, AMZ2, SELENOT, RAE1, MTIF3, POT1, PRMT2, PAN3, TANC2, TRIT1
Column: pgen.1003906.s013.xlsx-Sheet1-Nearest_Ensembl
Caption: Supplementary **Tables S1**  NRF1 ChIP-seq peaks identified in MCF7 cells. Positions are expressed in hg18 coordinates.(XLSX)  Click here for additional data file

Genes (967): ZDHHC12, PHC3, CPNE1, PALB2, SNW1, EXOSC5, ZCWPW1, PNN, PER1, RPP38, ZNF576, AKAP8, C2orf15, U2AF2, PPP1R11, ZNF281, TTC7B, PMS2, AP1M1, TMED9, DYNLT2B, VAPB, DCP2, MYPOP, MRS2, EIF1, ASB8, DIDO1, DAAM1, SIKE1, TOP1, PDRG1, BCL10, SNRPB2, TRIO, TMEM43, TBC1D7, GRIN1, ZNF2, MRPS18A, TMEM91, ZNF449, CNOT4, ZFAND3, RSU1, GNB1L, ATP6V1C1, MRPL17, CFAP206, RAB8A, CEP112, NPRL3, CHD3, UNK, CDV3, LRRC27, RAPGEF6, GLDC, GOPC, TRIM28, ZNF33A, RABGAP1, ABCA1, TMEM63A, ZDHHC16, LYPLA1, SLC35A4, WDR45, LINS1, RTEL1, WDR13, CDKL3, NOB1, NAPB, ODAD4, PCGF1, INTS2, ACTN4, EIF5A, CYRIB, SPECC1L, PCCB, TIMM9, PPCS, NBPF3, MINK1, DCTN1, NPM1, CCNG2, GTF3A, HIRIP3, DDX56, AKT2, HINT1, SETDB1, EIF3E, PTPRG, NANP, TSEN2, C2CD3, GZF1, TMEM250, LRFN3, SEC24C, RNFT1, CDC5L, MRPL12, FAM219B, APOLD1, KANK1, TFAP2A, NR2C1, DDX41, PTMA, AIRIM, CDH4, MYCBP, MED13, FOXK1, MRPS18B, KCTD13, RANBP3, EIF4E, TMEM141, ACP1, ALDH16A1, RBAK, CDC7, CACYBP, WAS, EIF2S2, SELENOP, MARS2, MAVS, MRPS12, KRTCAP2, EIF4E2, TASP1, DUS3L, MRTFB, YIF1A, SPRTN, POU2F1, AKIRIN2, PPP1R15B, PSMA4, PDCD6IP, FAM178B, LDHA, NDUFAF5, CDC27, KNL1, ITFG2, AKTIP, MTCH2, B3GNT4, MRPL24, ARPC1A, ZNF483, EID2B, TBK1, TPRA1, DEDD2, KCNIP2, SPC24, TEX2, EIF2S1, VCF1, APC, ZBTB17, SULF2, ZNF84, ENTPD6, MYBBP1A, WWP1, NDUFA3, CAPNS1, ATG5, ZNF148, SAMHD1, POP4, RPN1, PAN3, SLC39A7, PKIB, PCNX3, INO80C, GET1, SCAF11, RPS6KB1, KRR1, FEZF2, FAM120B, SF3B1, UBE2QL1, GDPD1, TSSC4, RIDA, DNAJC28, LRP3, RABGGTB, DHX34, DHRS7B, YEATS4, HASPIN, SPEN, WDR5B, PSPC1, SKA3, PLOD3, NDUFB4, IFT122, DLX4, SPPL2B, XRCC5, ATP6V1F, EIF5B, TMEM72, NPEPL1, PPM1E, SYT6, DNAJC5, ARPC2, AGFG2, CCNL1, TRPM7, TMBIM6, GFOD2, CSK, TERF2IP, TRIM23, CFAP418, SLC60A2, PWP1, STARD10, DNAH5, ZHX3, RBM12B, GPR39, ARMC5, CHD6, UROS, C6orf136, SMIM11, ATP5MC2, GOLGA1, VCPIP1, CCDC93, GAD1, PNISR, CAVIN4, KCNC3, PEX16, RBM23, CHMP2A, SOS1, FITM2, ROPN1L, NAT9, THAP12, UBE2M, SRPRB, B9D1, RFX1, MKS1, TIA1, RDM1, ZNF595, EEF1A1, TUBD1, NDUFAF4, C15orf40, BRK1, CFAP36, ADI1, ZNF638, DNAAF3, ZFYVE27, RABIF, TMED4, ZDHHC11, ZC3H14, OARD1, THAP5, PARD6B, TMEM106A, AFTPH, CNPY4, PPP5C, MRPL36, MLST8, UBE2T, HDLBP, ARRDC3, BRSK1, RPLP1, ZNF329, ZNF444, PHB1, ALG8, GPATCH11, COX18, PTPN22, RCC1, THOC7, MRPL32, RAD18, TXNDC11, RPRD2, TSPYL5, CCDC61, CHMP3, TRIM33, UQCRB, SLC67A2, AMZ2, POU5F1B, PRMT2, HELQ, TRMO, KPNA2, STRADA, C8orf48, BRD2, FAM222B, EED, LRRC46, MTIF3, FBXO5, RAB23, SCAND1, SHMT2, ZBED11, ATG7, SAMTOR, PIGH, BCAS3, ASNSD1, PARP6, NHSL3, SENP8, BTF3, BRIP1, OAZ2, COX17, CSDE1, HILPDA, C22orf23, OSER1, RTN3, PPP1R12B, LSM4, MAP1LC3B, SETD4, CREM, ZC3H15, POLH, VAC14, NUP214, ZNF726, PREB, UPF1, ZNF12, RIOK2, SLC30A5, SPAG8, TFAP2C, ATP6V1H, CNOT1, GABPB1, WIPI2, SYS1, INTS5, PPP2CA, SAFB, SLC27A2, PFDN1, SPTLC1, MAD2L1, C19orf81, TOMM7, ZNF526, ZNF540, ZSCAN32, DYNC2I1, UTP20, SLC35E3, ABCF1, UXS1, POFUT4, COQ3, AXDND1, TRAPPC3, PPP6C, LIG1, VGLL4, MMADHC, AMACR, CBX1, TMEM121, PAIP2, USP10, RAD21, PARK7, NDUFA8, LAMTOR4, RAD54B, CHTOP, ZBTB43, CTU1, CHST5, SBNO1, CDT1, ZC3H8, CFAP410, ATF6B, IQCC, NAPG, CCT3, NUDCD2, NAGK, ZNF25, DHX9, SAYSD1, ACSBG2, SUMF2, CCDC127, NACA2, FADD, SLU7, TRPV4, SMARCC1, APPBP2, CCNI, AIP, EID1, GPSM3, HINFP, OGA, POLR2H, TMEM170A, RNF149, ITGA1, YIPF2, HSDL2, NAA38, METTL22, GNPTAB, ZFYVE16, VARS2, RPL36, RBM19, SMARCA4, SART1, NARF, SEPTIN4, FCHO2, MARVELD3, RMND1, INTS13, CCT5, PPP2R1A, PNRC1, CHCT1, COQ2, UBE2V1, P4HB, C10orf88, ATP5MJ, PUM2, SCML1, HEXIM1, UIMC1, BLOC1S2, BASP1, SALL4, ERGIC3, RAD23A, MEPCE, CHMP7, UQCC1, HEMK2, PIP4P1, ZNF391, NUBP1, PAM16, RIPK2, PDE3A, UBQLN1, TTC32, NKRF, KHDRBS1, TIGD6, ABHD10, USP32, RSBN1, MRPS25, ZNF652, TFG, PDE4DIP, SPOP, SMG9, ZNF251, C14orf119, AIFM1, TAF1B, DNA2, DDX42, ING1, SSB, STXBP1, COL23A1, TANC2, ZNF182, MSANTD3, AFG2B, ZNF747, NT5C3A, CADPS, TMEM143, COMMD8, EDEM2, NCOA3, PRPF39, BCAS4, C3orf49, LIPT2, CASP2, MTHFD1, CDNF, ABCF3, YIPF5, COX6C, MAPKAP1, PLS1, KIF6, RPS29, MBTD1, CSE1L, GIT2, PLCB4, GTPBP10, ANAPC7, GAA, FXYD3, NAT10, SLC39A6, SLX4, PID1, IPO11, IFT80, SRSF10, MORN3, MOK, TDP2, STX4, CEP20, RAB18, ANKRD30BL, PIGF, EIF2AK1, TUBA1B, OCIAD1, ACAD9, MYNN, ERCC2, RABGGTA, DNAAF9, PHF12, ERCC6, NELFCD, POLA2, GSTZ1, TRMT61B, UFSP1, CNTROB, TRAPPC9, DLGAP4, CSTF1, ZNF771, ARMC2, PDIA5, NDEL1, MSL2, LRATD2, KAT7, PRMT6, MRC2, SPRYD7, POT1, MRPL34, OTUD6B, PHACTR4, PRDM4, WDR19, SLC35A5, ADGRB2, WDR4, EID2, PHF14, DAGLB, MAP3K14, LUC7L2, TMEM209, SMIM14, COP1, HNRNPH1, TMEM106B, U2AF1L4, MEST, CCDC150, B3GALNT2, FBXO46, KLHL27, THAP11, RSL24D1, ACTR1A, SRL, EIF2D, TAF7, TSLIG3A, TTBK2, ZBTB21, HNRNPUL2, DSN1, VGF, UTP23, ZNF331, ATXN2L, CMC1, UBE4A, CYCS, CARTPT, ATP5F1C, XRCC6, ARSK, PPTC7, TARS1, MLH3, RTL8A, TM9SF2, SEC61G, TPR, MEF2A, CCDC87, CCNE2, FNBP4, ATP9A, TRIM39, DLG2, CGREF1, NUDT7, SFI1, TEDC1, SRSF1, CEP250, ATP5PO, OS9, DTL, SPRY4, CREB3L1, RNF139, SEPSECS, MBIP, TASOR2, SPICE1, ESCO1, CYB5R4, CSNK1A1, FIS1, WDFY2, PABIR1, HEY1, NTNG1, MRPL54, PLEC, RPL10, CDC42SE1, PRR29, TRIM37, AP3B1, SMIM7, GEMIN2, SIRT6, RRM2B, ZNF248, PPP6R1, NAA11, NSUN2, SDR39U1, ZNF875, ZMAT2, MED11, TMOD3, GATD3, RSRP1, CA4, CHORDC1, PLA2G1B, GTPBP8, SPG11, EEF1G, ACD, ANP32E, CEP120, TMX4, MSH2, UQCR10, WWOX, ZNF287, UNC45B, ZG16, DNAJA3, SAE1, NDUFA12, RPL7L1, SELENOT, NDUFS6, POLR1A, TCAIM, SACK1A, BCAR1, ZBTB41, NAA16, PPP1CB, OLFML3, ABCG1, INTS3, ELOF1, STAT1, FLVCR2, GPI, FAM184A, ZNF217, IFT70A, POMT1, COPB2, CISD1, AARSD1, GPAA1, SNRNP70, TMEM65, POLR3B, PPP1R12A, CKS1B, MTRFR, KDM3A, ZNF14, ENDOG, CCDC167, CFDP1, ETFDH, UBN2, HBS1L, RPS5, PI4K2A, RALGAPB, EEF1AKMT1, CEACAM21, NANS, C1orf74, ATP8B4, CKLF, TPCN2, TOR1AIP1, MED4, CBLL1, TAT, TRMT11, MEGF8, CBY3, POLR2I, STX2, PPM1D, IRF3, NUFIP1, XRCC2, RGL1, STARD13, GMCL1, COG6, SELENOI, NBPF1, TTLL9, SCAMP3, RPL14, CCDC125, BANP, ASXL2, RAD51AP1, CFAP52, ZWINT, PDCL3, EXOSC2, TXNDC9, PRELID3B, DCAF8, EEF2, CBX5, FXR2, FIP1L1, BAHCC1, CAPZA2, ZIC3, ECM1, STMN3, PRM1, SRP54, RCBTB2, DOK5, GNGT2, MIS18A, TFB2M, SEC23IP, OPA1, HSD17B10, KDM8, ADCK5, RSL1D1, PAGR1, ANKRD26, NFATC2, NOL7, CARNMT1, RNF130, ANGPTL6, SPDL1, CBLN4, ZNF180, MRPS33, DFFB, CHMP2B, ATP4A, SLC2A11, BRD10, DPF2, ARMC6, TBX2, GRB2, CIPC, MRNIP, LCOR, RRP1, CYSRT1, SREBF1, PTPN4, NCAPD3, ZSCAN30, DDRGK1, NFXL1, SNTN, SENP2, SLC12A7, PAPOLA, VPS26C, NUP62, DYNLRB2, CIAO3, TAX1BP3, SH3BGR, PPEF2, MAGED2, RAD51C, KIF3A, DLD, TDP1, MAP2K7, PEG10, FGF12, ANGEL2, TMF1, RAE1, SLC37A4, RPL37A, GTF3C1, POLG2, BORCS6, AP1G2, VAV3, UPF2, RSF1, TOR1AIP2, PCIF1, BORCS8-MEF2B, CATSPERD, PLK4, NAA25, SPG7, MACROD2, TBC1D5, WDR43, MCM6, RALGAPA2, HNRNPD, KIFAP3, CCT8, IFNAR1, PRPSAP1, SNAP23, VRK3, RBM14-RBM4, TMX1, PELI1, MRI1, GLIPR1L2, CCDC12, RPL8, DNAJC25, ALKBH5, TBC1D17, HNRNPH3, IFT172, SLC39A10, SLC25A33, NR1D1, ELP6, YWHAZ, TXNL1, ATP6V1G1, LIAT1, NFX1, RAB35, MYCBP2, INCENP, TMEM109, ZNF510, RAB9B, CENPO, FARSB, OTULIN, EMSY, DAD1, TBC1D32, APOL3, MCRS1, POLD1, TPX2, TOMM20, RAB1B, DYRK1B, ZNF33B, THAP8, C5orf24, WDR44, TRIM55, CENPI, DMRT2, COX6A1, RIPOR3, PUDP, FAM20C, CDK2AP2, THNSL1, CRPPA, ZMYM4, PIP5K1A, CKS2, TRIT1, TTLL5, BLOC1S4, CDKAL1, TAOK2, FANCL, BAGE5, PRDX5, ZNF800, SHOX2
Column: pgen.1003906.s013.xlsx-Sheet1-Gene_Name
Caption: Supplementary **Tables S1**  NRF1 ChIP-seq peaks identified in MCF7 cells. Positions are expressed in hg18 coordinates.(XLSX)  Click here for additional data file

Genes (1162): CLEC3A, WBP1L, DAZAP2, NCOA3, ZNF789, BRIP1, MPV17L2, ZSCAN20, NACA2, HNRNPC, PRR12, GARNL3, TENT5B, SH3PXD2B, ACBD7, HMGN1, TEPSIN, LTN1, YIF1A, PGAP6, PDXP, HSPA2, CCNF, UTP18, PMEPA1, CALR, ZNF552, DPP3, ZNF217, TBX2, DERL2, AK2, PIP5K1A, SCAMP2, SYNPR, SEPHS2, TMCC2, HIF1A, COX14, ALKBH5, FOXN3, DDIT3, PID1, LINS1, WASF3, PITX2, MYH9, PEF1, NR3C2, TMEM94, CTNNBL1, FICD, TMEM106A, FDXR, WARS1, RSBN1L, UBE2I, NEK10, YPEL5, HYCC1, ERAP1, RBM27, CDR2, GINS2, PPP1R9A, CHCHD2, USP16, KLHDC10, SNRNP40, FDPS, YPEL2, DUSP19, NCDN, FBXO5, EDN3, SNRPA, USP5, JPT1, MSMO1, CEP192, ZSWIM4, SPC24, TOR3A, RRM2, ZFHX3, NEMP1, C22orf39, CYB561, MYC, GPX3, DDX50, DOLPP1, CNFN, ZDHHC24, RAD51C, FBXO24, SLC41A1, UBE2C, ABCB8, NAT16, PLEKHG4B, WWP1, XPO1, HSF2, KAT7, CPT1A, PPM1D, SDF2L1, DNAJB5, RPH3A, AP3M2, PRADC1, ATP6AP1, ZMAT2, ERG28, SF1, SIVA1, MACO1, MAP3K9, PPP2R1A, GTPBP3, BABAM1, PPP2R5E, SP1, ZNF519, NGDN, ZNF174, STAT2, KLHL25, DYNLRB1, KDM3A, MXI1, CEP44, ZDHHC13, SMIM7, ATP9A, IBTK, GATAD2B, PPP6R3, PRR13, MRPL4, NHP2, PPM1E, CGGBP1, DCAF4, TLE4, TEX14, GRPEL1, GSTO2, ATF7, RAP2A, DRC10, MEX3C, KLF5, CREB3L2, NUMB, HMGCR, YWHAQ, TMEM45A, SEMA6C, TCF3, EFCAB11, RFX1, AACS, CHCT1, ATP6AP2, COX6B1, TRIM33, C1QB, RIMOC1, AP4M1, CREBRF, PSMD14, ZNF688, CYRIB, ACTR1B, CDK2AP2, PCF11, RAB11B, ORAI3, CAT, AP2S1, CDC20, PGD, GTF3C5, RAB40B, ZNF267, HOOK1, PSMA5, HACL1, TBCCD1, EHBP1, NMT1, JUP, AKAP8, OLFML3, NUDT16, KCTD9, MTHFD1, SIX5, FOXO3, NFE2L1, INTS4, DRC12, BMAL1, ALG11, COQ6, C2orf42, PNPLA8, FLYWCH2, SAP30L, QPCTL, CDC27, RYR3, PRMT1, KDM4A, ROGDI, ANKHD1, BLOC1S3, RECQL, RNF34, MED7, IGFLR1, PRICKLE3, CEP131, MED29, RNF13, RSBN1, TARS2, CCDC47, GZF1, STK11, FAM120AOS, KANSL2, SQLE, WFDC1, GLO1, CHST5, PRDM9, MTR, ANKRD27, RAB4B, LCOR, WDR45, UGP2, PPM1A, TOM1, PRDM7, ERF, CCNB1, ACAP2, CNOT1, CBX8, LAMTOR4, ATAD2, RND1, ZNF526, GSK3B, USP32, DHCR7, AKTIP, GGCT, BORCS6, ASF1B, KIF14, MPP7, TLE3, OSCP1, CSE1L, ARFGEF2, ORMDL2, CETN2, ING1, HS3ST3B1, MTFR2, BTBD10, H2AZ2, METTL17, SORT1, ASPM, CLK3, FHIT, BPGM, PHPT1, MIIP, TTBK2, MECP2, PPIA, SNX12, FBH1, ZNF726, SIKE1, FAT4, LMBR1L, PCYOX1L, LMAN2, HNRNPK, RUVBL1, FNBP4, RAD54L, SERTAD1, CEP89, MAP2K3, DPH3, NR2C2, PCIF1, CCDC77, NXT1, ZNF101, SLC39A1, RPN2, RUMY1, FRYL, H2AJ, ENSA, DMAC2, ATP5F1B, LAPTM4A, MIEF2, CKAP2L, SLC25A25, CALU, MTIF3, GLCCI1, MTMR12, RSPH4A, ATF2, ZIC3, INTS3, DEF8, NCK1, PROSER3, TYW1, ARHGAP19, TMEM97, RPL36AL, AGFG2, DIAPH3, ARL13B, IFT122, AP4B1, ATP5MC1, IFT27, E2F3, DUSP6, DDX39A, ATP5MC2, SELENOI, RHOQ, EBAG9, PLEKHH2, RCL1, ZBTB20, DLGAP5, COQ8A, CEP152, COX8A, MANF, SCOC, RNF213, PMF1, CIMIP1, MSH2, NUBP2, MORF4L2, PASK, HNF4A, HNRNPAB, CRELD1, ADAMTSL5, ARHGEF9, DHX40, SLC35B1, DNAAF3, CETN3, CRYZL1, DYNC1H1, NOL6, ZNF77, UBR5, GRK6, DCBLD2, HDGFL2, SNX11, ATP5IF1, GPR108, CAPSL, NUDC, VRK1, ZRANB3, MCM3, C1GALT1C1, MVD, RPS6KA5, NDUFB3, WAS, LCA5, KMT5C, ZC3H6, NFATC2IP, H2BC11, CNOT3, PAIP2B, OXSR1, HAGH, PACSIN2, INTS2, MARCHF10, HLA-E, S100A11, PPFIBP1, DDX19A, ORC2, RFWD3, BCL2L1, ENPP5, SGSM2, ACTN1, SPRYD3, MYO10, OTUD6B, NAB1, FAM117A, SULF2, HAPSTR1, MXD4, ZNF138, UBP1, ANP32E, SEL1L, ANKRD39, PARD6B, RPL18A, ARAF, MPHOSPH8, MEAK7, VMP1, MON1B, PCNX3, FKBP3, RNF139, INPP5B, BAZ1B, TMEM184C, NIPAL3, RECQL5, CAND1, ILF2, TMEM205, EIF2B2, G3BP1, ARID4A, RMI2, TOMM40, UCP2, SPATC1L, RPLP0, MEGF9, ARL6IP1, SDC2, AASDHPPT, MRTFA, CLTC, TBC1D10B, LRRC28, PABPN1, RBM23, HSPA1B, GRHL2, LENG1, SUOX, DENND2C, DCUN1D4, ALKBH7, SNTN, CROT, PC, TUBB4B, PNPO, IP6K1, CDH1, RIPOR3, MS4A1, SLC28A2, NLK, TIMM44, STIP1, MRPS23, PSMD4, RAB40C, TLE1, IRX2, CSNK1G3, MLH1, FMNL3, RSPH1, RAB4A, BUB3, GBF1, CHFR, HIBADH, STARD5, CEBPB, NABP2, PIGN, MTMR4, DCLRE1C, BCAS3, PDZD7, TMEM9, PHACTR3, SMDT1, TMEM160, FKBP14, UBALD1, MAEA, CBLB, SP2, CUTA, GNGT2, ZNF564, TXNDC16, KIF1B, NDUFA11, TMED1, ABHD2, RFX5, TMEM167A, MZF1, DMRT2, SGO1, DBP, MDC1, ZWINT, INSIG1, ERC2, PPP1R3F, VBP1, CSTF1, CYCS, TPRN, CABLES2, VAMP3, NUAK2, CCT3, SFN, PTRH1, MCCC1, HSPB1, MCM6, YJU2, ACYP1, BIVM, FBRS, MNS1, ZNF687, BCAS4, ISCA2, RAB5B, PTMA, EPHA3, CANX, RPA2, CENPA, WASHC5, TINF2, SERTAD2, GOLIM4, UNG, RBM4, CLDN3, DHODH, AAMP, ELK1, DNAJC10, UVSSA, ST6GALNAC1, PITRM1, POLR3K, PLCL1, XRCC3, MACROD2, GCSH, CHL1, TSPAN15, TARS1, TOMM40L, ITFG2, PGK1, SIN3A, PGP, SCAI, NTAQ1, STAT3, CDCA3, DCC, ATP2B2, OS9, DUSP10, CAB39L, IVD, HBP1, CEP20, TXNL4B, RDH11, ZNF443, ACOT8, MAMSTR, SF3B5, IARS1, RUFY1, CYTH2, PIGT, CKS1B, GYS1, RNF20, PTBP1, LIME1, AARS1, ZNF436, TUBD1, ATP5PD, ERI3, AKR1E2, ORC3, ANAPC15, PYCR3, RUBCN, THOC7, ZNF695, PRKAR1A, PER2, SHKBP1, AXIN2, TMBIM6, SYVN1, ZFAND2A, SYT6, TRAF2, ELAC2, LCMT1, SRP19, HSCB, COQ7, CDKN2D, EPHB3, ABL1, MTOR, WHAMM, CD37, TRIM37, FIMP1, SLF2, RNFT2, ZNF680, COPS4, SLC11A2, STXBP5, SWSAP1, CYP24A1, JPT2, TOP2A, TPD52L2, GOT1, RWDD1, DAPK3, FOXJ1, VIRMA, CCDC61, PRMT6, TRIM45, OTUB2, PDP2, MORN2, HNRNPA0, SP3, ZNF141, CDK19, DCAF11, ACAA1, TTLL9, ECT2, ALG10, FAM117B, PRMT5, KIF20A, MTMR14, MSH5, GATAD2A, HINT2, TP53BP1, PMS2, CKS2, WDR81, ALDH6A1, RAB3A, MPND, TPX2, ADD1, EDEM3, RNF181, NCOA2, HYKK, FRMD5, NF2, DEFB115, ATP5F1E, HLTF, CFAP43, RAB6A, USF3, FAR1, PER1, ELMO2, ZCCHC14, STIL, RTRAF, CEP95, SNRPF, SLC2A8, EPHA7, CYB5A, OPA3, PDE6D, ANP32A, TMEM218, SIX2, SETD3, GOLPH3L, CENPX, HNRNPA1, TEDC1, ZNF626, PNKP, TEX2, TRIQK, UBALD2, NTNG1, GRB2, DNAJC27, CYP2R1, NUCKS1, SLC46A3, ZBTB32, GNAZ, SFPQ, MZT1, CDNF, ZNF837, ELP4, MAP3K13, PRPF40A, ZNF440, DDIT4, TPPP, ADRM1, UBE2T, EIF4A1, RP2, FLYWCH1, DCTN4, SAXO6, FYN, RBX1, FANCF, HMGCS1, RBBP8NL, TMEM121, DCAF15, LIG1, BRPF3, WFS1, SSR3, SLC33A1, AZIN1, BRD2, KPNB1, TMEM170A, KAT6B, PLEKHA6, RCN2, CENPM, OSBP, TRAF7, QRSL1, DNAI3, ANKRD11, ORMDL1, KCNG4, MATCAP1, STX5, MYH14, EIF2AK3, PAN2, NPHP4, ZBTB3, TDRKH, RBM14-RBM4, TRIM9, ZNF774, ZNF775, OTUD5, TMEM161A, HEXIM2, NAIF1, TFPT, PCLAF, BAIAP3, PDK2, TICRR, TPRA1, RABL3, ALKBH6, PRKACA, LUC7L2, COPZ1, METTL27, POLR2I, MOSPD3, ZNF367, PDK4, KATNB1, ARL16, PTPN1, ENTPD7, CUEDC1, CDK5RAP3, CENPK, GART, CDC25C, RTN4, KATNAL2, PRSS16, PI4K2A, TOM1L2, VAPB, TMPO, RRBP1, CHAF1A, MVK, MYH10, EIF5, ZMYM5, INCENP, HSPA5, ELOC, PHB1, CHCHD3, CCDC51, ZNF555, C21orf58, AKAP8L, CDC45, ISOC2, WDR59, NUFIP2, NUCB2, ID2, ARMH1, CYB5R5, EPOR, SPTLC2, COQ10B, SKA2, SYCP1, RNF44, ATP4A, RAD51B, VEZT, MRPL18, PRR14, DDA1, PANK2, POLR3GL, GCNT1, EYA2, KANK3, ACTR1A, ABHD17B, LGMN, CDC23, GNA12, HYDIN, OSBPL2, GALC, ALDH4A1, MXD1, UBE2J2, UVRAG, ARAP1, CTCFL, C12orf60, ZDHHC9, PRC1, HINFP, RAB8A, MARCHF3, PPM1B, SPAG7, CYB5B, EPX, FOXA2, MAF1, ZNF823, TRIP13, HMGB1, TARBP2, CALM1, EMC9, MTRFR, CEP68, FOXA1, PNN, CEP164, MED30, SLC25A42, TCF19, RBM39, GTPBP1, HMGB2, PJA2, CD74, WBP1, PWWP2A, RBM42, CASQ2, CARTPT, YIPF4, TATDN2, C14orf93, RAD54B, SLC6A19, GOLGB1, ETV5, NFIC, NOVA1, PHKG2, PIP4P1, CLTA, GET3, EXOC4, BCAS2, TLE2, ZMYND8, HNRNPL, SIRT2, SUCO, BLM, SPRY4, NRXN2, BRWD1, OGDH, LMO4, ENPP4, METTL13, APPBP2, RNF5, TXNRD1, GRN, MAP3K3, EMP3, TTF2, ZMYM2, THAP9, PTPRG, RPUSD3, ANKS3, PRICKLE2, KLF10, ODAD3, ARFGAP2, CNNM2, CBX5, FLAD1, GID4, CHLSN, TMX2, MBIP, ZNF157, TYK2, TNRC6B, CNPY3, AP2A1, KHSRP, ESR2, OXR1, EVI5L, FREM2, ZBTB5, WDCP, RAP2B, YWHAZ, CREB3L3, HNRNPR, DLG2, DROSHA, ATF7IP2, C7orf57, F11R, H2AC21, STK40, VCP, LMTK2, CHD8, ABHD16B, TFAP2C, ARMC1, KPNA2, SNTB1, CDKN3, LYRM7, PXMP4, TSPAN33, BBX, SRF, CHCHD7, AKAP13, ARL4A, H3-3B, TCERG1, CIART, TSPAN31, ECM1, CAMTA1, CCNG2, TIAM1, ACTL6A, STARD7, ZNF875, ZNF678, TANC2, ATXN7, RNFT1, FAM161A, KLF6, SALL4, LYSMD2, MED13, NARF, OTX1, IER5L, TMEM60, CLDN9, RNF6, COL23A1, SLC26A2, CCNG1, DDX49, AMOT, ZNF785, MTHFD2, TECPR1, ZG16, ZNF574, LMAN2L, MAML1, TROAP, FAM217B, H2AX, ANAPC5, ZNF44, GPR84, PET100, CIT, RALGAPA2, UACA, CFAP36, SLC25A28, GGPS1, IFRD1, TMEM217, KDM4B, LRRC14B, MLKL, SARS2, SAMTOR, STARD3NL, ALG10B, ZNF250, P4HB, UNC45B, MCM10, SPC25, NUDT2, ZNF682, ZNF691, FAM184A, DOK5, PKNOX1, AMPD1, DCTPP1, COQ8B, UGT2B4, IFT140, HIPK1, CHCHD6, RPS6KA3, STT3A, NANOS2, GLCE, PLEKHH3, FAM204A, SLC19A2, WIPI1, C19orf81, ARRDC4, PDE3A, DNAJC14, AMD1, DNM2, UBXN11, PBXIP1, MXD3, USP1, AFG2B, POLD2, NDUFS8, CADPS, CENPI, FEZF2, HNRNPUL1, ZSWIM1, TRAFD1, ARVCF, CBLN4, ZNF689, ELAVL2, MTRR, UBE2S, FBXO31, DERL1, BRINP2, TESK2, DYRK1B, ERCC2, ELF2, CCDC137, ERV3-1, NDUFB11, CTH, ZFP90, SFXN5, KCTD7, SLC25A3, SRSF6, MRPS30, DCP2, CKAP5, FER, SLC25A19, MSANTD4, KMT5A, ANKZF1, VPS35, RTEL1, DCAF7, WDR89, PSMG1, CHD6, PFDN4, CA4, ABCA7
Column: pgen.1003906.s014.xlsx-Sheet1-Nearest_Ensembl
Caption: **S2**  NFYB ChIP-seq peaks identified in MCF7 cells. Positions are expressed in hg18 coordinates.(XLSX)  Click here for additional data file

Paper: PMC3820735 (part 1 of 2)
